Paper: PMC5111602
Source: Rummagene, which extracts columns of genes from supplementary tables. Genes are given as human symbols even where the study used another organism, and not in the table's order.

Column: MEC-25-5692-s007.docx-0-Replicate
Caption: Table S2 Larval mortality of F2 hybrids of the Spin and SpinSel strains to a discriminating dose of spinosad (120 mg/L)  Click here for additional data file
Genes (10): C4A C2 CD4 SLC25A5 CD27 CD6 CD2 CD1A C3 ANKRD11
